Paper: PMC5850261
Gene lists read by software from the paper's tables and supplementary files (Rummagene). Names were converted to human gene symbols, whatever the organism studied; row order is not kept.

Column: JAH3-7-e007849.nxml--Unnamed_0
Genes (20): CCR1, CCR2, CCR5, CD14, CD163, CD36, CD40, CD99, CLEC10A, CLEC4D, CLEC5A, CSF1R, CX3CR1, CXCR1, CXCR2, GFRA2, ICAM1, PTGDR2, SECISBP2L, SELL
